Gene lists read by software from the paper's tables and supplementary files (Rummagene). Names were converted to human gene symbols, whatever the organism studied; row order is not kept.

Genes (829): PRKCSH, CRLF1, USP26, SPG11, GPX1, FNDC1, DGKK, SPIRE2, MROH8, ROBO3, PPP1CA, FADS6, ZIC5, VCX3B, BBX, ZNF175, PPM1E, NOTCH4, TMEM184A, ADAMTS19, SETBP1, CNOT12, OR2B11, SERINC2, CTBS, ANKRD31, MMP24, TSPAN19, TYW1B, TSPAN16, GOLGA6L4, EIF4B, HERC6, VEGFC, USP40, FDFT1, TRAK1, ABO, HMCN2, SLC4A4, ZNF268, HSP90B1, ABCF1, CTU2, CPEB2, KISS1, ZNF772, NOP16, TCP11X2, COL6A5, KRTAP4-7, STK39, CCDC40, MDP1, DCAF15, GOLGA6L6, AGAP1, ZNF250, MUC16, CCDC33, POMC, OR2T35, CELSR2, OR7C2, CFAP74, ADM2, LRRIQ1, CACNA1B, GARIN2, PRAM1, MTERF4, MESP2, ZNF25, OR11G2, WWTR1, RAPGEF3, SLC9B1, LSR, MN1, FOXI2, TMEM169, PPP2R2B, SAMD11, ASMTL, CTSA, RTKN2, PRAG1, NIPA2, GRIN2C, NKAP, LAPTM4B, KRT24, REXO1, GSTO1, BRI3BP, SLC25A48, SCRN3, OR2A14, CFHR1, CCDC180, CALHM3, MTCL2, PLK5, VCX, COPS6, COL1A2, MCC, AKAP12, URI1, TMEM247, TCF7L1, ARHGEF26, TASOR2, TMEM254, RTTN, DEFB132, GPR142, RNASEH2C, FBXW10B, NCOA3, ZNF302, ZBTB10, PRSS3, PSG8, OR2T12, BTBD19, SIRPA, HLA-DPB1, KAT6B, PCDHAC2, KIF20B, CIMIP2B, OR5H6, TPRN, RABL2A, VEZF1, ANLN, PTGES3, CDK11A, PRKD1, SAMD1, SLC45A3, CELA1, ATF7IP2, ADCK5, OR14A16, FLVCR2, MAP3K4, EVL, CTBP2, SYNJ1, ACLY, HRC, ZNF880, ADGRE1, PGPEP1L, ZNF717, TPRX1, SLFNL1, ZFPM1, PRKD3, KIF1A, FRG2C, DNAH6, ZNF503, OTUD7A, KCTD1, CEP68, ZNF354A, RPL29, RALY, GDF7, MYL1, PCSK9, UBTFL1, DNAJA4, DMKN, PRRC2A, PDZD7, ATAT1, IGFBP2, E2F1, SAAL1, LFNG, CDCP2, KRT10, GIGYF2, PRSS48, OR2T4, KRTAP4-9, ZFHX4, OR8U8, OR2L5, OR13C2, P2RX5, DRD4, OR2T2, TOP6BL, SMPD1, ANKRD60, RGPD4, OR51V1, CAPN11, PDE11A, TRIOBP, KCNG2, HOXB1, IQGAP1, PHF2, VSIG10L, SLFN12L, OR5K3, C2orf81, HIF1A, ZG16B, OR4X1, DNAI3, GDPD4, PODXL, PIEZO1, HCLS1, DSPP, PTCHD3, MAN1B1, WWC1, CFAP47, APOBEC3H, ATAD5, ZCCHC2, USF3, MPRIP, OR51F1, KLF17, GEMIN5, RANBP9, CRYBG2, TRIM64, MUC4, GAGE13, UTP23, GOLGA8R, OR5P2, SUSD4, KIAA1755, RFPL1, ZNF283, BMP15, NADK, ADAMTS7, UBAC1, CHD3, IGSF3, ADAMTS8, RETNLB, CREB3L2, KCNN2, KRT76, TMPRSS13, NUMBL, USP50, LRP5, EBLN1, PITRM1, KRTAP2-2, MYBBP1A, NPIPB5, FBXO2, TSC2, MAGI1, FCGBP, ASXL3, CBARP, GLT6D1, TDRP, SFRP1, ZNF99, TMEM80, WDR87, MNX1, FOLR3, WNK1, AR, NRG3, HOMEZ, TCERG1, TENT5A, BAIAP2L2, ATXN7, ABL2, ITPRID1, KRABD5, ITGB5, DMRTA2, C2orf72, AGAP6, OR1B1, ZNF233, ESPN, LATS2, KRT71, CLIC6, MAML2, ZNF816, BOD1, IL32, POMZP3, POLE4, ATXN1, HADHB, C15orf40, RINL, USP20, FAM90A1, C14orf180, MED15, TPSAB1, SCUBE2, APLP2, POU4F1, GRIN3B, KRT81, ZNF211, NUTM2F, PAPPA, NCOR2, CPS1, AGAP9, SCFD1, CA9, DMRTB1, SLC4A3, RBBP6, KDM6B, PRR21, SYNGR1, HLA-DRB5, KCNMB3, FOXD4L4, ERICH3, SLAIN1, YEATS2, MAMDC2, ZNF814, PCDH12, GOLGA6L22, SACK1G, OR6C4, KRT2, SON, ANKRD26, GRWD1, OR9K2, RAI1, BPTF, PRAMEF5, TPSD1, MEF2A, LTBP3, ESX1, MESP1, OGFR, JPH3, NDST2, OR5H15, TMEM52, DYSF, GPRC6A, ACTN2, ST8SIA6, WNK2, OR2V2, ZAN, FGGY, TNKS, OVGP1, EFCAB5, GOLGA6L1, RP1L1, KRT4, DDX51, DCHS1, MZT2A, ZFTRAF1, SRA1, SYNM, ITPKB, MROH2A, TUBGCP3, MIEN1, KRTAP9-1, ALG1L2, NEK8, IGFN1, SMARCA2, SCAF1, POLG, SLC38A10, FXYD3, MAN2A1, EPSTI1, UBXN11, DTX1, RRP36, ZNF480, TMEM37, APOBR, CNOT1, SEC16B, VKORC1L1, PSPH, HTT, MICA, CNKSR1, MUC19, ASPHD1, OR6C1, CHLSN, OR1D5, PRIMPOL, SPATA3, NEBL, TAF6, MRPL18, ZNF787, TUT7, PEBP4, PGBDF, RNH1, ANKRD2, ANP32E, MSH3, MMP17, OVCH1, PDCD6, BTNL2, ERI1, RPTN, LILRB5, PCARE, ZMYM5, ZNF284, LTK, TNRC6C, PCDHA4, HOXD10, CAMKK2, NR1H2, B4GALNT4, GOLGA6L2, RIC8A, PERM1, AK9, GABRQ, SUSD1, SLC39A14, AQP12A, PHGR1, NOP9, PIK3C2G, POLI, SH3BGR, KANK3, TCHH, PRB3, MYRF, FAM174B, NCOA6, DOK3, TGIF1, OTOP1, AP5Z1, GSC, DDHD1, ALPK1, TAS2R8, NRG2, PLEKHG5, CDKN2AIP, MYLK, CEP162, ERICH6, GSPT1, HRNR, IQSEC1, CHM, CCDC157, HAVCR1, EPHB6, ARHGEF5, ANKRD40, TTLL3, CDC42EP1, ANKRD23, ZFYVE19, TNFAIP6, C21orf58, MYO7A, NEFH, SSC5D, CYP21A2, ATXN2, IQSEC3, GALR2, SIGLEC12, NUCB2, FNBP4, DCHS2, QRICH2, NRDC, FMNL1, KLHL40, TNFRSF10C, ANKRD36, AKAP9, TNRC6A, CCDC66, MEA1, CASZ1, DNHD1, CYP2F1, DDIT4L, ANKLE1, LIAT1, CLCA4, ARK2N, NELFE, LRRC49, AAK1, TSPOAP1, DDX43, TP53TG5, FMN2, SUPT20HL1, ZNF527, OR4L1, ATG3, PCLO, PEX5, KMT2C, LRRC39, MUC3A, GOLGA6L9, CASP7, NUDT11, ACIN1, NXNL1, VCX2, RTP2, GLIPR1L2, SLC28A1, GNAL, GMNC, RPGR, TRIM52, TDG, PHRF1, KCNMA1, C19orf33, SLC41A3, GREB1L, ZNF626, C4orf17, ZNF107, AQP12B, NUDT15, OBP2A, OR5D16, AGAP3, ASIC3, SNTB1, NME4, ALMS1, C1QTNF8, MUC12, OR2T3, DENND4B, LURAP1L, GOLGA2, FGF5, NUMA1, COBL, ART5, FAM171B, COL4A6, PHETA1, MUC20, PRDM13, ABHD3, GFM2, MEOX2, INO80E, OR5K4, DHRS4L2, EOMES, NUP54, HSPBP1, FRMPD4, FBXO45, KLHL17, MEGF9, CEP170, MICAL2, RPL14, PATJ, VWDE, KAT2A, CLIC1, FOXC1, EVPL, PITPNM2, CEL, CNTNAP3B, SYNPO2, NPIPB9, BAG1, NOX4, TBC1D8, MUC5AC, KCNN3, SLC5A10, ENG, HLA-B, LMTK1, MEX3C, LRRK2, OR2D2, KCNA7, DEFB126, CHIT1, ABCA10, OR13C5, ZNF653, CENPV, SEMA4C, HOXD9, GOLGA6L10, PCSK6, ATAD2, NT5C1A, NEIL3, SRRD, KRT3, IL9R, HOXC13, PRSS16, DPP6, BTBD2, SNAPC4, REPIN1, QNG1, PRDM15, CD207, VSIG10, ARHGEF17, ZNF3, CNDP1, TMIE, ZNF804A, EFCAB13, ZFHX3, SNX8, CKAP4, GARIN5B, PRAC2, ZNF384, MADCAM1, MAML3, ADGRG4, ZNF683, GPATCH4, SPAG8, CYP2D6, PNPLA7, SUPT20HL2, ODF1, PALM3, ADAMTS2, C12orf56, PRDM12, GPR50, MS4A14, ZNF714, GPSM2, EP400, GRTP1, BCL6B, HEG1, AFAP1L2, NBPF8, PKD1L2, ZNF219, RBM23, EIF2AK3, CARD10, RALGDS, KMT2D, CHST15, CACNA1A, AXDND1, RGPD3, CACNA1F, SKA3, CABLES1, MUC2, JAK2, RYK, LHCGR, SLC12A2, FOLH1, MAK16, LRRC17, DCP1B, SH2D5, SYN2, OR2T27, NPVF, OR52E8, OR10AD1, CACNB3, OR2D3, NOC4L, PALM2AKAP2, TPTE, NUTM2G, SELPLG, TEPSIN, TTBK1, FMNL2, FRG2B, NALF1, PRICKLE4, FOXK2, CFAP251, AK5, FAM20C, ATN1, OR7G3, HLA-G, TBP, MYO5B, HSD17B13, NEK3, NPIPB6, TRIM64B, GPR39, FAM117B, USP36, SASH1, VPS13A, PCGF6, SOCS7, NINL, IFNL4, DYNC2I1, RHBG, SLC22A1, KIR2DS4, DRC11L, RIN3, IRF5, RNF212, APOB, LTF, UPP2, FAM186A, GGN, CCDC175, KIZ, NLRP2, DSP, PSORS1C1, DRICH1, KRT1, HLA-DQA1, TSPAN10, TTLL11, EPS8L3, OR52A1, EME1, PRAMEF10, NANOS3, A2ML1, ASPN, DHDH, ZNF34, ZSWIM6, SHROOM4, NIPA1, TAF4, ALLC, C6orf132, ZNF813, PRDM2, FOXO3, GGTLC2, MBD2, RHEX, ATXN3, CYP4B1, ERICH6B, CHRNA3, COL18A1, TSKS, HLA-A, KIR2DL4, GSE1, CSF2RA, GOLGA6A, TTC16, GOPC, TSSK4, OXA1L, FSIP2, OR52N1, FOXF2, MUC22, MAP3K1, TRPM7, CYP3A43, PLBD1, PRUNE2, HSPBAP1, TSEN54, ZNF408, PDIA2, ZMYM1, CHRFAM7A, ALPK2, SPAG1
Column: 41467_2018_8148_MOESM3_ESM.xlsx-Supplementary_Data_16-Unnamed_16
Caption: child’s genome to a combined coverage of 223-fold (physical coverage of 582-fold) (Supplementary Data **1**)  Supplementary Data 1-71

Genes (29): GABRB3, IGF2R, ZNF331, SNURF, RPL22, TPP1, ADAMTS16, LPAR6, TMEM60, HSPA6, SGCE, FGFRL1, PLAGL1, NAA60, ZFAT, FERMT2, BMP8B, RB1, SPMAP2L, ZDBF2, PTPN14, HOXB2, GNAS, CYP1B1, COPG2, SNRPN, PEG10, MEST, CPA4
Column: 41467_2018_8148_MOESM3_ESM.xlsx-Supplementary_Data_70-Supplementary_Data_70_List_of_imprinted_SNP-ASE_genes
Caption: child’s genome to a combined coverage of 223-fold (physical coverage of 582-fold) (Supplementary Data **1**)  Supplementary Data 1-71

Paper: PMC6467913
